Paper: PMC9395557
Source: Rummagene, which extracts columns of genes from supplementary tables. Genes are given as human symbols even where the study used another organism, and not in the table's order.

Column: 12672_2022_546_MOESM1_ESM.docx-3-Gene_name
Caption: Additional file 1: Table S1. Different hub/studied genes list for CC infection published by different papers in different international reputed journals. Table S2. 77 meta-drug agents for the treatment against CC. Table S4. The top 20 significantly (p-value<0.001) enriched GO functions and KEGG pathways by cDEGs involving KGs with CC diseases. Table S5. Gene-Drug interactions analysis based on our proposed hHubGs using DGIdb database
Genes (9): BRCA1 CCNA2 CCNB1 CDK1 CDK2 CHEK1 PLK1 TOP2A TYMS
